Paper: PMC7026105
Gene lists read by software from the paper's tables and supplementary files (Rummagene). Names were converted to human gene symbols, whatever the organism studied; row order is not kept.

Column: 41398_2020_703_MOESM2_ESM.xlsx-CTQ_score-Nearest_Ensembl
Caption: products with metabolic, cellular process, or regulatory functions (Fig. 3, and see Supplementary Table **2**)  Supplementary Table 2
Genes (991): A4GALT, AAAS, ABCA2, ABHD17C, ABLIM1, ACAP2, ACAT1, ACKR3, ACO2, ACSM6, ADA2, ADAM33, ADAMTS17, ADCY4, ADGRA1, ADHFE1, ADORA2A, ADRM1, ADSS1, AFAP1L2, AFF3, AGPAT5, AIF1L, AIFM2, AIRE, AKIRIN2, ALDH3B1, ALPK3, AMOTL2, AMPD3, ANK2, ANKRD28, ANKRD33, ANKRD53, ANO1, ANP32B, ANPEP, AOPEP, AP2A2, AP5B1, APBB2, APLP2, APOA5, APOBEC1, APOBEC3G, APP, APPL2, ARAP1, ARFGAP1, ARFGAP3, ARFRP1, ARHGAP12, ARHGAP22, ARHGAP40, ARHGAP5, ARHGEF40, ARHGEF7, ARRDC3, ARVCF, ASB6, ASNS, ASPG, ASXL1, ATF4, ATP5F1B, ATP5F1E, ATP5PO, ATP6V0A4, ATP6V1H, ATRN, ATXN3, AVL9, B4GALNT4, BANF2, BCAS1, BCL2L1, BCL2L13, BICD2, BIK, BIRC6, BMP7, BNIP3, BOC, BOK, BPNT2, BRD1, BRD2, BRF1, BRMS1, BRSK2, BSN, BTBD16, BTNL9, BUB1B, C10orf67, C11orf68, C12orf42, C14orf180, C1QTNF4, C1R, C2CD2, C2CD5, C4orf51, C8orf90, CABP4, CACNB2, CACNG2, CADM1, CALCB, CALHM3, CAPN3, CAPN7, CARD10, CARD19, CARS2, CASTOR1, CAVIN3, CBX7, CCDC157, CCDC60, CCDC85C, CCDC88B, CCNB2, CD109, CD151, CD276, CD9, CDAN1, CDC16, CDC25B, CDC42EP1, CDC42EP2, CDC42EP3, CDC5L, CDCA2, CDH22, CDH4, CDKN1B, CDKN2A, CDKN3, CDSN, CECR2, CELSR1, CEMIP, CEP126, CEP164, CEP170B, CERCAM, CERS3, CFAP100, CFAP46, CFAP68, CFAP92, CHADL, CHD2, CHD6, CHD8, CHDH, CHRNA4, CHRNB3, CHST3, CHSY1, CIDEB, CILK1, CIMIP4, CLBA1, CLCN3, CLDN14, CLDN25, CLIC3, CLIC6, CLMN, CLPTM1L, CLPX, CLTCL1, CLU, CNOT12, CNPY1, COA8, COG6, COL18A1, COL4A2, COL6A1, COMMD5, COMT, CORO2B, COX14, CPA1, CPLX1, CPNE1, CPNE5, CREB3L1, CREG2, CRELD2, CRIM1, CRIP2, CRYAA, CRYZL1, CSNK1G1, CSNK2A3, CST7, CSTF1, CTBP1, CTDSP2, CTSD, CTSG, CTSZ, CUTA, CUX1, CWF19L1, CYB5R2, CYB5R3, CYP26A1, CYP2C18, CYP7B1, DAB2IP, DALRD3, DAPK2, DAPL1, DCAF5, DCDC2C, DCPH1, DCSTAMP, DCUN1D2, DDR1, DDX39B, DDX50, DEFB123, DEGS2, DENND3, DEPDC5, DET1, DGCR6, DGCR8, DGKA, DGKG, DIDO1, DLG2, DLGAP4, DLL1, DNAAF11, DNAJA1, DNAJA4, DNAJC28, DNAJC5, DNM1, DNMBP, DOCK5, DPF2, DPPA3, DRD1, DSCAM, DTWD1, DUSP15, DUSP6, DUT, DYRK2, DYSF, ECT2L, EDAR, EDN3, EEF1A1, EEF1B2, EFEMP2, EGFL7, EGR2, EGR3, EHF, EHMT1, EIF4A2, EIF4G2, ELF5, ELFN1, ELMOD1, ELMOD2, ELOVL6, EMG1, EML1, EMP1, EN2, ENDOU, ENO2, ENO4, ENTPD6, ENTPD8, EPB41L5, ESRRA, ETS2, EXOSC7, EYA2, F7, FAM107A, FAM107B, FAM110A, FAM111B, FAM163B, FAM171A1, FAM178B, FAM181A, FAM227A, FAM86B2, FANCC, FARP1, FARSB, FBXL14, FBXL18, FCHSD1, FDFT1, FGD4, FGF19, FGF20, FGF8, FGF9, FGFR3, FHIP2A, FHIT, FIG4, FIS1, FKBPL, FOXF2, FOXO3, FOXP2, FOXRED2, FRMD6, FSCN1, FSD1L, FSHR, FXN, FXR1, FXYD2, GABARAPL1, GALNT10, GALNT16, GALNT8, GALR3, GAPDH, GART, GAS2L1, GAS2L3, GATA2, GATA4, GATA5, GCAT, GCN1, GET1, GFRA2, GGT1, GLRX3, GLRX5, GLS2, GMDS, GNAZ, GNB1L, GP1BB, GPC1, GPD1L, GPR15LG, GPR176, GRAMD1B, GRAMD4, GRHPR, GRID2IP, GRIN1, GRM4, GRTP1, GSC2, GSTO2, GTF2A1, GTF2H3, GTF2H4, GTF2IRD1, GTPBP1, GTSE1, HDHD5, HEATR4, HELZ2, HES6, HEXA, HFE, HHEX, HHIPL1, HIRA, HLA-DMB, HLA-DOB, HM13, HMGN4, HMGXB4, HMOX1, HNRNPF, HOGA1, HOXA4, HRAS, HSPA1L, HTR3A, HYPK, ICOSLG, IFI27, IFIT3, IFITM1, IGF2R, IGLL1, IL10RB, IL11RA, IL17REL, IL18BP, IL38, INPP5J, INSM1, INSYN2B, INTS13, IQANK1, IQSEC1, IRF1, IRF2BPL, IRF7, IRS2, ISG20, ISLR, ISLR2, ITGA9, ITPA, JAM3, JMY, KANK1, KAT5, KCNB1, KCND2, KCNH2, KCNJ1, KCNJ4, KCNJ5, KCNK10, KCNMA1, KCNQ1, KCNQ2, KCTD1, KCTD20, KIAA0930, KIF26A, KLF6, KLHL38, KLHL42, KMT2A, KMT5A, KRCC1, KRTAP10-2, KRTAP10-5, KRTAP12-2, KRTAP24-1, KRTAP5-3, KRTAP5-4, KRTAP5-5, KTN1, LAMA5, LAMTOR1, LARGE2, LCN10, LEKR1, LEMD2, LFNG, LGALS2, LGALS3, LHFPL7, LHPP, LHX6, LIME1, LINGO1, LIPH, LMF2, LPIN3, LPL, LRP5, LRRC27, LRRC34, LRRN4, LSM14B, LY6G6C, LY6K, LYNX1, LYSMD2, MAFF, MAGOHB, MAL2, MANBAL, MAP3K9, MAP4K2, MAPK13, MAPK1IP1L, MAPKBP1, MAPRE1, MARCHF3, MARCO, MARK2, MARS1, MAT1A, MATN4, MB, MC5R, MCAM, MCAT, MCF2L, MCM2, MDFI, MED15, MED21, MEGF11, MEI1, MEIS1, MEIS2, MESP1, MET, MFAP1, MFAP3, MFHAS1, MGAT3, MGAT4B, MGAT5, MICAL1, MICAL3, MICALL2, MIGA2, MLC1, MLEC, MOB2, MOV10L1, MPI, MRGBP, MRPL11, MRPL15, MRPL23, MRPL36, MRPS26, MRTFA, MSC, MTA1, MTA2, MTCL3, MTERF3, MTFP1, MTG2, MTUS1, MTX3, MUC2, MUC5B, MYH9, MYL5, MYO1H, MYO7A, NAA25, NAP1L4, NCAPH, NCOR2, NDRG2, NDUFC2, NDUFS8, NEDD1, NELL1, NEUROD1, NFATC2, NFKBIA, NID2, NIPAL2, NIPSNAP1, NIT2, NKAIN4, NPM1, NR4A1, NRARP, NRXN2, NSMAF, NTF3, NTM, NTN4, NTNG2, OBP2A, OBSL1, OLFML2A, OLIG2, OOSP4B, OR52M1, OR5I1, ORC4, OSBPL5, OTUB1, OTUD7A, OTX2, OVOL1, PACS2, PANK2, PAOX, PAQR5, PARD3B, PARD6B, PARVG, PAX5, PCBP3, PCDH15, PCED1B, PCNT, PCP4, PDE6D, PDGFA, PDGFRA, PDXK, PDYN, PEX5, PFKFB3, PHAX, PHLDA2, PI15, PIM3, PISD, PITPNM1, PITX1, PIWIL2, PKDREJ, PKIG, PKP3, PLA2G1B, PLA2G3, PLA2G6, PLAAT5, PLCG1, PLCH1, PLEC, PLEKHA7, PLEKHB1, PLEKHG3, PLEKHH2, PLET1, PLXNB1, PLXNB2, PMEPA1, PNPLA3, PNPLA5, PODXL2, POFUT4, POLH, POLR2D, POLR3H, POP1, POU5F1, PPARA, PPP1CA, PPP1R10, PPP1R18, PPP6R2, PRAP1, PRC1, PRDM1, PRDM11, PRELID1, PRICKLE2, PRIMA1, PRKD1, PRPF6, PRRT1, PRSS16, PRXL2A, PSMA4, PSMA7, PSMD13, PSME1, PTAR1, PTDSS2, PTK2, PTK6, PTK7, PTP4A3, PTPN21, PTTG1IP, PYGO1, QKI, RAB10, RAB22A, RAB36, RAB39A, RANBP1, RAPGEF4, RARG, RASA3, RASA4, RASD2, RASEF, RASSF4, RB1CC1, RBBP8NL, RBCK1, RBM14, RBM4, RBM4B, RBPMS2, RCAN1, RCL1, RCOR2, RDH12, RDX, REEP1, REM2, RFTN2, RGMA, RGS14, RGS19, RHOA, RIBC2, RIMBP2, RIMS4, RIN1, RIN2, RIPK4, RIPOR2, RIPOR3, RMND5B, RNASE2, RNF114, RNF39, RNF4, RPL10A, RPL15, RPL3, RPS18, RPS19BP1, RPS6KA2, RPUSD2, RRAS2, RRBP1, RRP7A, RTCB, RTKN, RTL6, RTN3, RTP5, RUBCNL, RUVBL1, RXRA, RYBP, RYK, S100B, SACK1C, SACK1D, SACK1F, SALL2, SALL4, SAMM50, SAXO6, SBF1, SC5D, SCAND3, SCARB1, SCG3, SCN5A, SCOC, SCRIB, SCYL1, SDCBP2, SDHA, SDHAF4, SDSL, SEC14L4, SECISBP2L, SELENOM, SEMA4B, SERF2, SERPINA12, SET, SFI1, SGK2, SGPP1, SGSM3, SH2D4A, SH3BP1, SH3PXD2A, SH3RF3, SH3TC1, SHANK2, SHF, SHH, SHISA8, SHISAL1, SHMT2, SHROOM3, SIK1, SIPA1, SIT1, SIVA1, SLC12A5, SLC15A4, SLC17A5, SLC19A1, SLC1A2, SLC22A11, SLC22A23, SLC25A12, SLC25A38, SLC27A4, SLC2A6, SLC30A4, SLC35E4, SLC37A3, SLC39A13, SLC43A1, SLC45A4, SLC4A11, SLC52A3, SLC7A7, SLC7A8, SLC9A3, SLC9A9, SLC9D1, SLCO2B1, SLCO3A1, SLCO4A1, SLITRK5, SLTM, SMAD6, SMAD7, SMAP1, SMARCB1, SMARCD1, SMC5, SMCO4, SMDT1, SMIM23, SMOC2, SMPD1, SMTN, SNX5, SNX8, SNX9, SORL1, SOX17, SP1, SPIC, SPTBN2, SRMS, SRPK1, SRRT, SRSF5, SRSF6, SRXN1, SS18L2, ST14, STATH, STK24, STOML2, STON2, STOX2, SUB1, SURF6, SUSD2, SUSD6, SVIL, SYCE3, SYNGR1, SYNJ2, SYNPR, TAB1, TACC2, TAF10, TAFA5, TANC1, TAPBP, TARS1, TBC1D10A, TBC1D20, TCEA2, TCF19, TCF20, TCIRG1, TEAD3, TECTA, TEF, TENM2, TESK1, TEX9, TFAP2A, TFF1, TGFBR2, TIFA, TIGAR, TIMM8B, TLCD5, TMEM106C, TMEM121B, TMEM126A, TMEM134, TMEM18, TMEM185B, TMEM191C, TMEM215, TMEM225, TMEM40, TMEM52B, TMEM65, TMOD1, TMOD3, TMPRSS2, TMX1, TNFAIP2, TNNC2, TNRC6B, TOP1, TOP3B, TOX2, TP53AIP1, TP53RK, TPCN1, TPST2, TRABD, TRAF1, TRAPPC11, TRAPPC6B, TRIM29, TRIM39-RPP21, TRIM68, TRMO, TRMT2A, TRMT44, TRMT6, TRMU, TRNT1, TSG101, TTC12, TTLL12, TUBA3E, TUBB, TUBB2A, TUBGCP6, TUNAR, UBAC1, UBE2G2, UBE2N, UBE2V1, UBE3B, UBR3, UNC5B, UNC93A, UNC93B1, UPF3A, USP18, USP20, USP25, USP35, USP39, UTP20, VAMP8, VARS1, VARS2, VAV2, VPS36, VPS52, VWA8, VWC2L, WDR5, WDR82, WFDC2, WFDC5, WFDC6, WHRN, WNT7B, XIRP1, XRCC6, YARS2, YBEY, YDJC, YWHAZ, YY1, ZBED4, ZBTB12, ZBTB16, ZBTB43, ZBTB46, ZDHHC13, ZFAND2A, ZFHX2, ZFP36L1, ZFTRAF1, ZGPAT, ZHX1, ZHX2, ZMIZ1, ZNF217, ZNF280A, ZNF316, ZNF341, ZNF37A, ZNF706, ZNF76, ZNF79, ZNF831, ZNRF3

Column: 41398_2020_703_MOESM2_ESM.xlsx-CTQ_score-Associated_gene_name
Caption: products with metabolic, cellular process, or regulatory functions (Fig. 3, and see Supplementary Table **2**)  Supplementary Table 2
Genes (998): A4GALT, AAAS, ABCA2, ABHD17C, ABLIM1, ACAP2, ACAT1, ACKR3, ACO2, ACSM6, ADA2, ADAM33, ADAMTS17, ADCY4, ADGRA1, ADHFE1, ADORA2A, ADRM1, ADSS1, AFAP1L2, AFF3, AGPAT5, AIF1L, AIFM2, AIRE, AKIRIN2, ALDH3B1, ALPK3, AMOTL2, AMPD3, ANK2, ANKRD28, ANKRD33, ANKRD53, ANO1, ANP32B, ANPEP, AOPEP, AP2A2, AP5B1, APBB2, APLP2, APOA5, APOBEC1, APOBEC3G, APP, APPL2, ARAP1, ARFGAP1, ARFGAP3, ARFRP1, ARHGAP12, ARHGAP22, ARHGAP40, ARHGAP5, ARHGEF40, ARHGEF7, ARRDC3, ARVCF, ASB6, ASNS, ASPG, ASXL1, ATF4, ATP5F1B, ATP5F1E, ATP5PO, ATP6V0A4, ATP6V1H, ATRN, ATXN3, AVL9, B4GALNT4, BANF2, BCAS1, BCL2L1, BCL2L13, BICD2, BIK, BIRC6, BMP7, BNIP3, BOC, BOK, BPNT2, BRD1, BRD2, BRF1, BRMS1, BRSK2, BSN, BTBD16, BTNL9, BUB1B, C10orf67, C11orf68, C12orf42, C14orf180, C1QTNF4, C1R, C2CD2, C2CD5, C4orf51, CABP4, CACNB2, CACNG2, CADM1, CALCB, CALHM3, CAPN3, CAPN7, CARD10, CARD19, CARS2, CASTOR1, CAVIN3, CBX7, CCDC157, CCDC60, CCDC85C, CCDC88B, CCNB2, CD109, CD151, CD276, CD9, CDAN1, CDC16, CDC25B, CDC42EP1, CDC42EP2, CDC42EP3, CDC5L, CDCA2, CDH22, CDH4, CDKN1B, CDKN2A, CDKN3, CDSN, CECR2, CELSR1, CEMIP, CEP126, CEP164, CEP170B, CERCAM, CERS3, CFAP100, CFAP46, CFAP68, CFAP92, CHADL, CHD2, CHD6, CHD8, CHDH, CHRNA4, CHRNB3, CHST3, CHSY1, CIDEB, CILK1, CIMIP4, CLBA1, CLCN3, CLDN14, CLDN25, CLIC3, CLIC6, CLMN, CLPTM1L, CLPX, CLTCL1, CLU, CNOT12, CNPY1, COA8, COG6, COL18A1, COL4A2, COL6A1, COMMD5, COMT, CORO2B, COX14, CPA1, CPLX1, CPNE1, CPNE5, CREB3L1, CREG2, CRELD2, CRIM1, CRIP2, CRYAA, CRYZL1, CSNK1G1, CSNK2A3, CST7, CSTF1, CTBP1, CTDSP2, CTSD, CTSG, CTSZ, CUTA, CUX1, CWF19L1, CYB5R2, CYB5R3, CYP26A1, CYP2C18, CYP7B1, DAB2IP, DALRD3, DAPK2, DAPL1, DCAF5, DCDC2C, DCPH1, DCSTAMP, DCUN1D2, DDR1, DDX39B, DDX50, DEFB123, DEGS2, DENND3, DEPDC5, DET1, DGCR6, DGCR8, DGKA, DGKG, DIDO1, DLG2, DLGAP2, DLGAP4, DLL1, DNAAF11, DNAJA1, DNAJA4, DNAJC28, DNAJC5, DNM1, DNMBP, DOCK5, DPF2, DPPA3, DRD1, DSCAM, DTWD1, DUSP15, DUSP6, DUT, DYRK2, DYSF, ECT2L, EDAR, EDN3, EEF1A1, EEF1B2, EFEMP2, EGFL7, EGR2, EGR3, EHF, EHMT1, EIF4A2, EIF4G2, ELF5, ELFN1, ELMOD1, ELMOD2, ELOVL6, EMG1, EML1, EMP1, EN2, ENDOU, ENO2, ENO4, ENTPD6, ENTPD8, EPB41L5, ESRRA, ETS2, EXOSC7, EYA2, F7, FAM107A, FAM107B, FAM110A, FAM111B, FAM163B, FAM171A1, FAM178B, FAM181A, FAM227A, FAM86B2, FANCC, FARP1, FARSB, FBXL14, FBXL18, FCHSD1, FDFT1, FGD4, FGF19, FGF20, FGF8, FGF9, FGFR3, FHIP2A, FHIT, FIG4, FIS1, FKBPL, FOXF2, FOXO3, FOXP2, FOXRED2, FRMD6, FSCN1, FSD1L, FSHR, FXN, FXR1, FXYD2, GABARAPL1, GALNT10, GALNT16, GALNT8, GALR3, GAPDH, GART, GAS2L1, GAS2L3, GATA2, GATA4, GATA5, GCAT, GCN1, GET1, GFRA2, GGT1, GLRX3, GLRX5, GLS2, GMDS, GNAZ, GNB1L, GP1BB, GPC1, GPD1L, GPIHBP1, GPR15LG, GPR176, GRAMD1B, GRAMD4, GRHPR, GRID2IP, GRIN1, GRM4, GRTP1, GSC2, GSTO2, GSTT4, GTF2A1, GTF2H3, GTF2H4, GTF2IRD1, GTPBP1, GTSE1, H2AC8, H4C2, HDHD5, HEATR4, HELZ2, HES6, HEXA, HFE, HHEX, HHIPL1, HIRA, HLA-DMB, HLA-DOB, HM13, HMGN4, HMGXB4, HMOX1, HNRNPF, HOGA1, HOXA4, HRAS, HSPA1L, HTR3A, HYPK, ICOSLG, IFI27, IFIT3, IFITM1, IGF2R, IGLL1, IL10RB, IL11RA, IL17REL, IL18BP, IL38, INPP5J, INSM1, INSYN2B, INTS13, IQANK1, IQSEC1, IRF1, IRF2BPL, IRF7, IRS2, ISG20, ISLR, ISLR2, ITGA9, ITPA, JAM3, JMY, KANK1, KAT5, KCNB1, KCND2, KCNH2, KCNJ1, KCNJ4, KCNJ5, KCNK10, KCNMA1, KCNQ1, KCNQ2, KCTD1, KCTD20, KIAA0930, KIF26A, KLF6, KLHL38, KLHL42, KMT2A, KMT5A, KRCC1, KRTAP10-2, KRTAP10-5, KRTAP12-2, KRTAP24-1, KRTAP5-3, KRTAP5-4, KRTAP5-5, KTN1, LAMA5, LAMTOR1, LARGE2, LCN10, LEKR1, LEMD2, LFNG, LGALS2, LGALS3, LHFPL7, LHPP, LHX6, LIME1, LINGO1, LIPH, LMF2, LPIN3, LPL, LRP5, LRRC27, LRRC34, LRRN4, LSM14B, LY6G6C, LY6K, LYNX1, LYSMD2, MAFF, MAGOHB, MAL2, MANBAL, MAP3K9, MAP4K2, MAPK13, MAPK1IP1L, MAPKBP1, MAPRE1, MARCO, MARK2, MAT1A, MATN4, MB, MC5R, MCAM, MCAT, MCF2L, MCM2, MDFI, MED15, MED21, MEGF11, MEI1, MEIS1, MEIS2, MESP1, MET, MFAP1, MFAP3, MFHAS1, MGAT3, MGAT4B, MGAT5, MICAL1, MICAL3, MICALL2, MIGA2, MLC1, MLEC, MOB2, MOV10L1, MPI, MRGBP, MRPL11, MRPL15, MRPL23, MRPL36, MRPS26, MRTFA, MSC, MTA1, MTA2, MTCL3, MTERF3, MTFP1, MTG2, MTUS1, MTX3, MUC2, MUC5B, MYH9, MYL5, MYO1H, MYO7A, NAA25, NAP1L4, NCAPH, NCOR2, NDRG2, NDUFC2, NDUFS8, NEDD1, NELL1, NEUROD1, NFATC2, NFKBIA, NID2, NIPAL2, NIPSNAP1, NIT2, NKAIN4, NPM1, NR4A1, NRARP, NRXN2, NSMAF, NTF3, NTM, NTN4, NTNG2, OBP2A, OBSL1, OLFML2A, OLIG2, OR52M1, OR5I1, ORC4, OSBPL5, OTUB1, OTUD7A, OTX2, OVOL1, PACS2, PAK6, PANK2, PAOX, PAQR5, PARD3B, PARD6B, PARVG, PAX5, PCBP3, PCDH15, PCED1B, PCNT, PCP4, PDE6D, PDGFA, PDGFRA, PDXK, PDYN, PEX5, PFKFB3, PHAX, PHLDA2, PI15, PIM3, PISD, PITPNM1, PITX1, PIWIL2, PKDREJ, PKIG, PKP3, PLA2G1B, PLA2G3, PLA2G6, PLAAT5, PLCG1, PLCH1, PLEC, PLEKHA7, PLEKHB1, PLEKHG3, PLEKHH2, PLET1, PLXNB1, PLXNB2, PMEPA1, PNPLA3, PNPLA5, PODXL2, POFUT4, POLH, POLR2D, POLR3H, POM121C, POP1, POU5F1, PPARA, PPP1CA, PPP1R10, PPP1R18, PPP6R2, PRAP1, PRC1, PRDM1, PRDM11, PRELID1, PRICKLE2, PRIMA1, PRKD1, PRPF6, PRRT1, PRSS16, PRXL2A, PSMA4, PSMA7, PSMD13, PSME1, PTAR1, PTDSS2, PTK2, PTK6, PTK7, PTP4A3, PTPN21, PTTG1IP, PYGO1, QKI, RAB10, RAB22A, RAB36, RAB39A, RANBP1, RAPGEF4, RARG, RASA3, RASA4, RASD2, RASEF, RASSF4, RB1CC1, RBBP8NL, RBCK1, RBM14, RBM4, RBM4B, RBPMS2, RCAN1, RCL1, RCOR2, RDH12, RDX, REEP1, REM2, RFLNA, RFTN2, RGMA, RGS14, RGS19, RHOA, RIBC2, RIMBP2, RIMBP3, RIMS4, RIN1, RIN2, RIPK4, RIPOR2, RIPOR3, RMND5B, RNASE2, RNF114, RNF39, RNF4, RPL10A, RPL15, RPL3, RPS18, RPS19BP1, RPS6KA2, RPUSD2, RRAS2, RRBP1, RRP7A, RTCB, RTKN, RTL6, RTN3, RUBCNL, RUVBL1, RXRA, RYBP, RYK, S100B, SACK1C, SACK1D, SACK1F, SALL2, SALL4, SAMM50, SAXO6, SBF1, SC5D, SCAND3, SCARB1, SCG3, SCN5A, SCOC, SCRIB, SCYL1, SDCBP2, SDHA, SDHAF4, SDSL, SEC14L4, SECISBP2L, SELENOM, SEMA4B, SERF2, SERPINA12, SET, SFI1, SGK2, SGPP1, SGSM3, SH2D4A, SH3BP1, SH3PXD2A, SH3RF3, SH3TC1, SHANK2, SHF, SHH, SHISA8, SHISAL1, SHMT2, SHROOM3, SIK1, SIPA1, SIT1, SIVA1, SLC12A5, SLC15A4, SLC17A5, SLC19A1, SLC1A2, SLC22A11, SLC22A23, SLC25A12, SLC25A38, SLC27A4, SLC2A6, SLC30A4, SLC35E4, SLC37A3, SLC39A13, SLC43A1, SLC45A4, SLC4A11, SLC52A3, SLC7A7, SLC7A8, SLC9A3, SLC9A9, SLC9D1, SLCO2B1, SLCO3A1, SLCO4A1, SLITRK5, SLTM, SMAD6, SMAD7, SMAP1, SMARCB1, SMARCD1, SMC5, SMCO4, SMDT1, SMIM23, SMOC2, SMPD1, SMTN, SNX5, SNX8, SNX9, SORL1, SOX17, SP1, SPIC, SPTBN2, SRMS, SRPK1, SRRT, SRSF5, SRSF6, SRXN1, SS18L2, SSTR3, ST14, STATH, STK24, STOML2, STON2, STOX2, SUB1, SURF6, SUSD2, SUSD6, SVIL, SYCE3, SYNGR1, SYNJ2, SYNPR, TAB1, TACC2, TAF10, TAFA5, TANC1, TAPBP, TARS1, TBC1D10A, TBC1D20, TCEA2, TCF19, TCF20, TCIRG1, TEAD3, TECTA, TEF, TENM2, TESK1, TEX9, TFAP2A, TFF1, TGFBR2, TIFA, TIGAR, TIMM8B, TLCD5, TMEM106C, TMEM121B, TMEM126A, TMEM134, TMEM18, TMEM185B, TMEM191C, TMEM215, TMEM225, TMEM40, TMEM52B, TMEM65, TMOD1, TMOD3, TMPRSS2, TMX1, TNFAIP2, TNNC2, TNRC6B, TOP1, TOP3B, TOX2, TP53AIP1, TP53RK, TPCN1, TPST2, TPTE, TRABD, TRAF1, TRAPPC11, TRAPPC6B, TRIM29, TRIM39-RPP21, TRIM68, TRMO, TRMT2A, TRMT44, TRMT6, TRMU, TRNT1, TSG101, TTC12, TTLL12, TUBA3E, TUBB, TUBB2A, TUBGCP5, TUBGCP6, TUNAR, UBAC1, UBE2G2, UBE2N, UBE2V1, UBE3B, UBR3, UNC5B, UNC93A, UNC93B1, UPF3A, USP18, USP20, USP25, USP35, USP39, UTP20, VAMP8, VARS1, VARS2, VAV2, VPS36, VPS52, VWA8, VWC2L, WDR5, WDR82, WFDC2, WFDC5, WFDC6, WHRN, WNT7B, XIRP1, XRCC6, YARS2, YBEY, YDJC, YWHAZ, YY1, ZBED4, ZBTB12, ZBTB16, ZBTB43, ZBTB46, ZDHHC13, ZFAND2A, ZFHX2, ZFP36L1, ZFTRAF1, ZGPAT, ZHX1, ZHX2, ZMIZ1, ZNF217, ZNF280A, ZNF316, ZNF341, ZNF37A, ZNF706, ZNF76, ZNF79, ZNF831, ZNRF3

Column: 41398_2020_703_MOESM4_ESM.docx-0-Gene_name
Caption: activity (metalloprotease) function. The full list of these results is presented in Supplementary Table **4**  Supplementary Table 4
Genes (7): DST, FGF14, MBNL2, NAALAD2, PLA2G15, PLEKHA7, RGCC

Column: 41398_2020_703_MOESM4_ESM.docx-1-Gene_name
Caption: activity (metalloprotease) function. The full list of these results is presented in Supplementary Table **4**  Supplementary Table 4
Genes (6): CDH22, FOXE1, GSR, HIC1, NTNG1, STAC
